Gene lists read by software from the paper's tables and supplementary files (Rummagene). Names were converted to human gene symbols, whatever the organism studied; row order is not kept.

Genes (7): BRCA1, HMGB1, MDC1, PRRT2, SMARCA4, TOP2A, TP53
Column: nihms-627035.nxml--Protein
Caption: abnormal alteration of TOP2A and related genes consistently contributes to the human cancer genome (**Table 3**)  Genetic aberrations of TOP2A and related genes in human cancersTOP2AP53RbSp1HMGB1Plk1PKCp38γBRCA1BRG1MDC1

Paper: PMC4404185
